Source: Rummagene, which extracts columns of genes from supplementary tables. Genes are given as human symbols even where the study used another organism, and not in the table's order.

Genes (7): NOP2, NSUN2, NSUN3, NSUN4, NSUN5, NSUN6, NSUN7
Column: 41419_2025_Article_8269.nxml-Table_1-NSUNs

Genes (25): AR, ATG9A, CCDC9B, CDC42, CDH1, E2F1, ENO1, FABP5, FOXC2, GRB2, HGH1, KRT13, LRRC8A, NDRG1, NEO1, NME1, NTN1, NXPH4, PFAS, QSOX1, RAPGEF4, SKIL, SLC7A11, SOAT2, TIAM2
Column: 41419_2025_Article_8269.nxml-Table_1-Target_genes_or_pathways

Genes (5): NOP2, NSUN2, NSUN4, NSUN5, NSUN6
Column: 41419_2025_Article_8269.nxml-Table_2-Writer

Genes (5): NOP2, NSUN2, NSUN3, NSUN4, NSUN5
Column: 41419_2025_Article_8269.nxml-Table_3-Gene

Paper: PMC12728181
